Source: Rummagene, which extracts columns of genes from supplementary tables. Genes are given as human symbols even where the study used another organism, and not in the table's order.

Genes (7): CD14, CD163, CD36, CD68, MRC1, PECAM1, SELL
Column: biomolecules-10-00065.nxml--CDAG
Caption: of the CD14+-MN population. The functions of the selected CD antigens are given in **Table 1**  Functions of CD antigens [23]CD14CD16CD31CD36CD62LCD68CD163CD206

Paper: PMC7022488
